Paper: PMC11730579
Source: Rummagene, which extracts columns of genes from supplementary tables. Genes are given as human symbols even where the study used another organism, and not in the table's order.

Column: mmc3.xlsx-Table_S2-Table_S2_CD8s_differentially_expressed_genes
Genes (73): AFAP1L2, ALB, APOBEC3F, ARHGEF12, ARID5A, ARRDC2, ASXL2, CCL5, CCR6, CCR7, CD63, CDKN1A, CHMP1B, CRYBG1, CSNK1D, CYTH4, DBN1, DZIP3, EEF1B2, ELK4, ELL2, ERAP2, FAM177A1, FRMD4B, HMGN3, HTRA1, IKZF3, IL21R, INPP1, ITGA1, ITGAE, JAML, KIR2DL4, KLF2, KLF3, LAG3, LCP2, LDHA, MAD2L2, MAN1A1, MDFIC, NAALADL1, NEBL, NFATC3, NFKB1, NOSIP, P2RY8, PHLDA1, PLAC8, PRDX2, PRKACB, PTMS, RASA3, RCAN1, RNF125, RNF126, RYR2, S100PBP, S1PR1, S1PR4, SATB1, SC5D, SELL, SERPINH1, SLC16A3, SLF1, SRRT, TFPT, THEMIS, TMEM14A, TNFRSF4, TRAF4, TSC22D4

Column: mmc7.xlsx-Table_S6-Table_S6_Clonal_and_Abundant_CD8s_differentially_expressed_genes
Genes (1464): AASDHPPT, ABLIM1, ABRACL, ACAP2, ACBD6, ACIN1, ACP5, ACTB, ACTG1, ACTN4, ACTR2, ACTR3, ADAR, ADD1, ADGRG1, ADSS2, AGPAT2, AHNAK, AHSA1, AIMP1, AK2, AKAP13, AKAP5, AKAP9, AKIRIN2, AKNA, AKR1A1, AKR1B1, ALDOA, ALG13, ALKBH7, ALOX5AP, ANAPC11, ANAPC16, ANKHD1, ANKLE2, ANKRD10, ANKRD12, ANKRD44, ANP32A, ANP32B, ANP32E, ANXA1, ANXA2, ANXA5, ANXA6, ANXA7, AOAH, AP2M1, AP2S1, APEX1, APH1A, APOBEC3C, APOBEC3G, APOC2, APOL6, APP, AREG, ARF1, ARF4, ARGLU1, ARHGAP30, ARHGAP9, ARHGEF6, ARID4B, ARID5A, ARID5B, ARL3, ARL4C, ARL6IP1, ARL6IP4, ARL6IP5, ARL6IP6, ARL8B, ARPC1B, ARPC2, ARPC4, ARPC5L, ARPP19, ARRB2, ASF1A, ASXL2, ATF4, ATF7IP, ATP10D, ATP1A1, ATP1B3, ATP2B1, ATP5F1A, ATP5F1B, ATP5F1C, ATP5F1D, ATP5F1E, ATP5MC1, ATP5MC2, ATP5MC3, ATP5ME, ATP5MG, ATP5MJ, ATP5PB, ATP5PD, ATP5PF, ATP5PO, ATP6AP1, ATP6AP2, ATP6V0C, ATP6V0E2, ATP6V1F, ATP6V1G1, ATRX, ATXN1, AUP1, AURKAIP1, AZIN1, B2M, B3GAT3, BABAM2, BACC1, BACH1, BAG1, BAG3, BANF1, BATF, BAX, BAZ1A, BBX, BCCIP, BCL11B, BCL2L11, BCL7B, BCLAF1, BDP1, BHLHE40, BIN1, BIRC3, BIRC6, BLOC1S1, BLOC1S2, BLOC1S4, BNIP3L, BOD1L1, BRK1, BST2, BTG1, BTG2, BTG3, BTN3A2, BUB3, BZW1, C11orf98, C12orf75, C15orf61, C1QBP, C22orf39, C9orf78, CACYBP, CALM1, CALM2, CALM3, CALR, CAMK4, CAMLG, CAMTA1, CAP1, CAPG, CAPN2, CAPRIN1, CAPZA1, CAPZA2, CAPZB, CARD16, CARD19, CARS1, CASC3, CASP1, CASP4, CASP8, CAST, CBFB, CBLB, CBX3, CCDC107, CCDC12, CCDC124, CCDC59, CCDC85B, CCL3, CCL4, CCL4L2, CCL5, CCND2, CCND3, CCNH, CCNL1, CCT3, CCT4, CCT5, CCT6A, CCT7, CD164, CD2, CD247, CD27, CD2BP2, CD37, CD3E, CD3G, CD44, CD46, CD47, CD48, CD5, CD52, CD53, CD55, CD58, CD63, CD69, CD7, CD70, CD74, CD82, CD83, CD8A, CD8B, CD9, CD96, CD99, CDC123, CDC14A, CDC26, CDC40, CDC42, CDC42SE1, CDC73, CDK11A, CDK17, CDK2AP2, CDK5RAP3, CDK6, CDKN1B, CDKN2A, CDKN2C, CEBPB, CEBPZ, CELF2, CEMIP2, CENPX, CFL1, CFLAR, CGGBP1, CHCHD10, CHCHD3, CHD2, CHMP1B, CHMP2A, CHMP2B, CHMP4A, CHMP4B, CHMP5, CHN1, CHORDC1, CHST12, CHURC1, CIAO1, CIAO2A, CIB1, CIRBP, CISD2, CITED2, CKLF, CKS2, CLDND1, CLEC2B, CLEC2D, CLIC1, CLIC3, CLNK, CLNS1A, CLPP, CLSTN3, CLTA, CMC1, CMPK1, CMTM3, CMTM6, CNBP, CNN2, CNOT4, CNPPD1, CNPY2, COL1A1, COL1A2, COL3A1, COMMD7, COMMD8, COPE, COPS2, COPS6, COPS9, COPZ1, CORO1A, CORO1B, COTL1, COX14, COX16, COX17, COX20, COX5A, COX6A1, COX6B1, COX7A2, COX7A2L, COX7B, COX8A, COXFA4, CPNE1, CREM, CRIP1, CRIPT, CRYBG1, CSF1, CSK, CSNK1D, CSNK2B, CSRNP1, CSTB, CTLA4, CTNNA1, CTNNB1, CTSB, CTSC, CTSD, CTSW, CUEDC2, CWC15, CXCL13, CXCR3, CXCR4, CXCR6, CYBA, CYBC1, CYC1, CYLD, CYTH1, CYTH4, CYTIP, DAD1, DARS1, DBF4, DBI, DBNL, DCP2, DCUN1D5, DDIT4, DDOST, DDRGK1, DDT, DDX17, DDX18, DDX21, DDX27, DDX39B, DDX3X, DDX5, DECR1, DEF6, DEK, DENND1B, DERL1, DERL2, DGUOK, DHX36, DIAPH1, DMAC1, DNAJA1, DNAJB1, DNAJB14, DNAJB2, DNAJB6, DNAJC15, DNAJC4, DNPH1, DNTTIP2, DOCK8, DOK2, DRAP1, DSTN, DTD1, DUSP1, DUSP10, DUSP16, DUSP2, DUSP23, DUSP4, DYNC1H1, DYNLL1, DYNLRB1, DYNLT1, EAPP, ECH1, ECHS1, ECI2, EDF1, EEF1A1, EEF1B2, EEF1G, EEF2, EFHD2, EID1, EIF1, EIF1AX, EIF2AK1, EIF2S1, EIF2S3, EIF3D, EIF3I, EIF3L, EIF3M, EIF4A1, EIF4A2, EIF4G2, EIF4H, EIF5, ELF1, EMB, EMC10, EMC7, EMD, EML4, EMP3, ENO1, ENTPD1, ENY2, EPSTI1, ERGIC3, ERLEC1, ERP29, ERP44, ERVK3-1, ETFA, ETFB, ETNK1, ETS1, ETV1, EVI2A, EVL, EWSR1, EZR, FABP5, FAM162A, FAM177A1, FAM3C, FAS, FASLG, FAU, FBXW5, FDFT1, FDPS, FERMT3, FGD3, FGFR1OP2, FIS1, FKBP11, FKBP1A, FKBP4, FKBP5, FKBP8, FLNA, FLT3LG, FMNL1, FOS, FOSB, FOXN3, FOXP1, FTH1, FTL, FUBP1, FUS, FUT8, FXR1, FYB1, FYN, FYRD1, G3BP1, G3BP2, GABARAP, GABARAPL1, GABARAPL2, GADD45A, GADD45B, GALM, GAPDH, GATA3, GBP2, GBP5, GCC2, GDI1, GDI2, GEM, GGA2, GGNBP2, GLIPR1, GLIPR2, GLO1, GLRX, GLS, GLUD1, GLUL, GMDS, GNAI2, GNAS, GNG2, GNG5, GNLY, GNPTAB, GOLGA8A, GOLGA8B, GOLGB1, GOLIM4, GPI, GPR108, GPR137B, GPR171, GPR174, GPR183, GPR65, GPSM3, GRB2, GRINA, GRPEL1, GRSF1, GSPT1, GSTK1, GSTO1, GSTP1, GTF2A2, GTF2B, GTF3C6, GUK1, GUSB, GYPC, GZMA, GZMB, GZMK, GZMM, H1-4, H2AJ, H2AX, H2AZ1, H3-3A, H3-3B, H4C3, HADHA, HAVCR2, HCLS1, HCST, HDLBP, HERPUD1, HIF1A, HIGD1A, HIGD2A, HIKESHI, HK1, HLA-A, HLA-B, HLA-C, HLA-DMA, HLA-DPA1, HLA-DPB1, HLA-DQA1, HLA-DRA, HLA-DRB1, HLA-DRB5, HM13, HMGB2, HMGN1, HMGN2, HMGN3, HNRNPA0, HNRNPA1, HNRNPA2B1, HNRNPA3, HNRNPAB, HNRNPH1, HNRNPH2, HNRNPH3, HNRNPL, HNRNPLL, HNRNPU, HNRNPUL1, HOPX, HPS1, HSBP1, HSF1, HSP90AA1, HSP90AB1, HSPA1A, HSPA1B, HSPA4, HSPA5, HSPA6, HSPA8, HSPA9, HSPB1, HSPD1, HSPE1, HSPH1, HUWE1, ICAM3, ICOS, ID2, ID3, IDH2, IDI1, IDS, IER2, IFI16, IFI35, IFI44, IFI6, IFITM1, IFITM2, IFNG, IFRD1, IGBP1, IGFLR1, IKZF1, IKZF3, IL10RA, IL21R, IL2RA, IL2RB, IL2RG, IL32, IL7R, ILF2, ILF3, IMP3, INO80E, INPP5F, INSIG1, IQGAP1, IRF1, IRF2, IRF2BP2, IRF3, IRF9, ISCA1, ISCU, ISG15, ISG20, ITGA1, ITGA4, ITGAE, ITGAL, ITGB1, ITGB1BP1, ITGB2, ITGB7, ITM2A, ITM2B, ITM2C, ITPR1, IVNS1ABP, JAML, JMJD1C, JMJD6, JOSD2, JPT1, JTB, JUN, JUNB, JUND, KCNAB2, KDELR2, KDM2A, KDM5A, KDM5B, KHDRBS1, KIF21A, KIF2A, KIF5B, KIR2DL4, KLF2, KLF6, KLRB1, KLRC1, KLRC4, KLRD1, KLRK1, KMT2A, KMT2E, KPNA2, KRAS, KRT10, KRT86, KRTCAP2, KTN1, KXD1, LAG3, LAGE3, LAIR2, LAMTOR1, LAMTOR4, LAP3, LASP1, LAT, LAT2, LAYN, LBH, LCK, LCP1, LCP2, LDHA, LDHB, LDLRAD4, LEPROTL1, LGALS1, LGALS3, LIME1, LITAF, LMAN2, LMNA, LMNB1, LMO4, LNPEP, LOC102724594, LPIN1, LPIN2, LPXN, LRBA, LRP10, LRPAP1, LRRC59, LRRN3, LSM1, LSM10, LSM2, LSM5, LSM6, LSM7, LSP1, LTAP1, LTB, LUC7L2, LY6E, LYPLA1, LYST, MACROH2A1, N4BP2L2, NAA50, NAB1, NACA, NAMPT, NAP1L4, NAPA, NARF, NASP, NBDY, NBL1, NCF1, NCF4, NCOR1, NCOR2, NDFIP1, NDFIP2, NDUFA10, NDUFA13, NDUFA2, NDUFA5, NDUFA7, NDUFA9, NDUFAF8, NDUFB1, NDUFB2, NDUFB5, NDUFB6, NDUFB7, NDUFB9, NDUFC1, NDUFC2, NDUFS2, NDUFS3, NDUFS5, NDUFS6, NDUFS7, NDUFS8, NDUFV1, NDUFV2, NEDD8, NEDD9, NELL2, NEU1, NFATC3, NFE2L2, NFKBIA, NFKBIZ, NGDN, NGRN, NICOL1, NINJ1, NIPBL, NKG7, NKTR, NME1, NME2, NOB1, NONO, NOP10, NOP53, NOP58, NOSIP, NPM1, NR3C1, NR4A1, NR4A2, NR4A3, NRBP1, NRDC, NSA2, NSD3, NT5C3A, NUCKS1, NUCLEOLIN, NUDT14, NUDT16L1, NUDT21, NUDT4, NUDT5, NUMA1, OASL, OAZ1, OCIAD1, OCIAD2, ODC1, ODF2L, OGA, OLA1, OPTN, OSBPL8, OSER1, OST4, OSTC, OSTF1, OXNAD1, P2RY10, PABPC1, PAFAH1B1, PAG1, PAK2, PAM, PANK2, PAPOLA, PARK7, PARP1, PARP8, PAXX, PBDC1, PBX4, PBXIP1, PCBP2, PCED1B, PCGF5, PCNP, PDCD1, PDCD4, PDCL3, PDE4D, PDIA3, PDIA6, PDLIM2, PEBP1, PEF1, PELI1, PER1, PERP, PET100, PFDN5, PFKFB3, PFN1, PGAM1, PGK1, PHB1, PHC3, PHF20, PHF6, PHIP, PHLDA1, PHPT1, PHTF2, PHYKPL, PIAS1, PIGT, PIK3IP1, PIK3R1, PIM1, PIN1, PIN4, PITHD1, PJA2, PKM, PLAAT3, PLAAT4, PLEKHA1, PLIN2, PLK3, PLPP1, PLSCR1, PMAIP1, PMF1, PMPCB, PNKD, PNN, PNPLA2, PNRC1, POLR1D, POLR1E, POLR2E, POLR2F, POLR2G, POLR2J, POLR3GL, PPCS, PPDPF, PPIG, PPM1G, PPM1M, PPP1CA, PPP1R12A, PPP1R15A, PPP1R16B, PPP1R18, PPP2R1A, PPP2R5C, PPP3CC, PPP4R3A, PPT1, PPY, PRDM1, PRDM2, PRDX2, PRDX3, PRDX5, PRDX6, PREB, PRELID1, PRF1, PRKACB, PRKAR1A, PRKAR1B, PRKCSH, PRKX, PRMT2, PRMT9, PRNP, PRP4K, PRPF8, PRRC2C, PSAP, PSMA1, PSMA2, PSMA4, PSMA5, PSMB10, PSMB6, PSMB8, PSMB9, PSMC3, PSMC4, PSMC5, PSMC6, PSMD1, PSMD13, PSMD4, PSMD8, PSME1, PSME2, PSMF1, PSTPIP1, PTGER4, PTGES3, PTMA, PTMS, PTP4A2, PTPN1, PTPN22, PTPN4, PTPN6, PTPRC, PTPRCAP, PTTG1, PUF60, PUM2, PYCARD, PYCR2, RAB10, RAB11B, RAB11FIP1, RAB14, RAB1A, RAB27A, RAB3GAP1, RAB5C, RAB5IF, RAB7A, RAB8B, RABAC1, RABGAP1L, RAC1, RAC2, RACK1, RAD21, RALA, RALGAPA1, RALY, RAMAC, RANBP1, RANBP2, RAP1A, RARA, RASA2, RASGEF1B, RASSF1, RBBP4, RBCK1, RBIS, RBL2, RBM23, RBM27, RBM3, RBM33, RBM42, RBM8A, RBMS1, RBMX, RBPJ, RCN2, REL, RELB, RESF1, REX1BD, RFTN1, RGS1, RGS10, RGS16, RGS2, RHBDD2, RHOA, RHOB, RHOC, RHOF, RHOH, RILPL2, RIOK3, RNASEK, RNASET2, RNF114, RNF125, RNF145, RNF149, RNF187, RNF19A, RNF213, RNPS1, ROCK1, ROMO1, RORA, RPA2, RPA3, RPIA, RPN2, RPP21, RSBN1, RSF1, RSL1D1, RSL24D1, RSRC2, RSRP1, RTF2, RTN3, RTRAF, RUNX2, RUNX3, RWDD1, S100A10, S100A11, S100A4, S100A6, SAFB2, SAMSN1, SAP18, SAR1A, SARAF, SARNP, SASH3, SAT1, SBDS, SCAMP2, SCAND1, SCCPDH, SCML4, SCNM1, SCPEP1, SDCBP, SDHA, SDR39U1, SEC11A, SEC61B, SEC61G, SEC62, SECISBP2L, SELENOH, SELENOK, SELENOM, SELENOT, SELENOW, SELPLG, SEM1, SEMA4D, SENP6, SEPTIN1, SEPTIN2, SEPTIN6, SEPTIN9, SERBP1, SERF2, SERINC1, SERINC3, SERP1, SERPINB9, SERTAD1, SET, SETD2, SETX, SF1, SF3B1, SF3B2, SFPQ, SFXN1, SH2D1A, SH3BGRL3, SH3BP1, SH3GLB1, SHKBP1, SIPA1L1, SIRPG, SIT1, SIVA1, SKA2, SKAP1, SKIL, SKP1, SLA, SLA2, SLAMF1, SLBP, SLC25A3, SLC25A39, SLC25A6, SLC2A3, SLC38A1, SLC39A8, SLC3A2, SLC7A5, SLF1, SMAD7, SMAP1, SMAP2, SMARCC2, SMARCE1, SMCHD1, SMG1, SMIM10L1, SMIM12, SMIM26, SMIM29, SMIM3, SMS, SNAP47, SNRNP200, SNRNP70, SNRPA1, SNRPB, SNRPB2, SNRPC, SNRPD3, SNRPE, SNX17, SNX3, SNX6, SNX9, SOCS1, SOD1, SOX4, SP100, SPARC, SPCS1, SPCS2, SPN, SPOCK2, SPRY1, SPTAN1, SQOR, SQSTM1, SREK1, SRGAP3, SRGN, SRI, SRP72, SRP9, SRPK2, SRRM2, SRRT, SRSF11, SRSF2, SRSF3, SRSF5, SRSF9, SSB, SSBP1, SSH1, SSR2, SSU72, ST13, ST8SIA4, STAG2, STAM, STARD3, STARD7, STAT1, STAT3, STAT4, STAU1, STING1, STIP1, STK10, STK17B, STK4, STMN1, STMP1, STT3B, STX8, STXBP2, SUB1, SUCLG1, SUMO2, SUMO3, SUPT3H, SUPT5H, SURF4, SVIP, SYAP1, SYF2, SYNE2, SYNGR2, SYNJ2, SYNRG, SYTL2, SYTL3, TAF15, TAF7, TAGAP, TAGLN2, TALDO1, TANK, TAP1, TAP2, TAX1BP1, TBCA, TC2N, TCEA1, TCF25, TCP1, TENT5C, TESC, TEX264, TGFB1, TGIF1, THEMIS, THRAP3, TIGIT, TIMM10, TIMM13, TIMM17B, TIMMDC1, TIPARP, TKT, TLE5, TLN1, TMBIM4, TMC6, TMCO1, TMED2, TMED5, TMED9, TMEM106C, TMEM109, TMEM123, TMEM147, TMEM14A, TMEM14C, TMEM167A, TMEM170A, TMEM179B, TMEM219, TMEM230, TMEM243, TMEM256, TMEM263, TMEM35B, TMEM59, TMEM9B, TMF1, TMOD3, TMPO, TMSB10, TMSB4X, TMX4, TNFAIP3, TNFRSF14, TNFRSF18, TNFRSF1B, TNFRSF9, TNFSF10, TNFSF4, TNIK, TNIP1, TOB1, TOMM5, TOMM7, TOR1AIP1, TOX, TOX4, TPI1, TPM3, TPM4, TPR, TPT1, TRA2A, TRAF3IP3, TRAF5, TRAM1, TRAPPC2L, TRAPPC4, TRAPPC5, TRAT1, TRIAP1, TRIM22, TRIM69, TRMT112, TRPC4AP, TSG101, TSPAN14, TSPO, TSR2, TTC19, TTC3, TTC39C, TUBA1A, TUBA1B, TUBA1C, TUBA4A, TUBB4B, TUFM, TXN, TXN2, TXNDC15, TXNDC17, TXNL1, U2AF2, U2SURP, UBA2, UBA52, UBAC2, UBASH3B, UBB, UBC, UBE2B, UBE2D1, UBE2D2, UBE2F, UBE2I, UBE2L6, UBE3A, UBE4A, UBL5, UBL7, UBQLN1, UBXN4, UFD1, UGP2, UHMK1, UQCC3, UQCR10, UQCRB, UQCRC1, UQCRQ, URM1, USP36, USP4, USP47, USP48, UXT, VAMP5, VAMP8, VAPA, VCAM1, VCF1, VCP, VDAC1, VDAC3, VIM, VMA22, VPS13A, VPS13C, VPS28, VPS37B, VSIR, WAS, WBP2, WDR1, WDR33, WDR82, WDR83OS, WIPF1, WNK1, XBP1, XCL1, XCL2, XRCC5, XRCC6, XRN1, XRN2, YARS1, YEATS4, YME1L1, YPEL5, YTHDF2, YWHAB, YWHAE, YWHAH, YWHAZ, ZBTB1, ZC3H13, ZC3H15, ZC3HAV1, ZEB2, ZFAND2A, ZFAND2B, ZFAND5, ZFP36, ZFP36L1, ZFP36L2, ZMAT2, ZNF106, ZNF282, ZNF292, ZNF331, ZNF655, ZNF683, ZNF706, ZNHIT1, ZYX

Column: mmc8.xlsx-Table_S7-Table_S7_TAMs_differentially_expressed_genes
Genes (54): ABHD2, ADCY7, AGTRAP, ALB, APOC2, ARID5A, BAZ1A, BORCS5, CCL5, CCR7, CISD3, CREM, CXCL10, CXCL9, CYRIA, DDX3X, DNAJC9, ETV3, EZR, FBP1, FHL3, FKBP15, FN1, FPR3, GADD45A, GYG1, HCAR3, HIVEP2, IL1R1, INSIG1, JAK2, KDM6B, LEP, MALT1, MARCHF1, MARCO, MT1G, NCF2, NRARP, NUP214, PDZD8, PMEPA1, PRDX2, REL, RHOF, RILPL2, RUBCNL, SATB1, SERPINB9, SFPQ, SLC11A1, SYAP1, TNS3, TRIP10
